Paper: PMC11139657
Gene lists read by software from the paper's tables and supplementary files (Rummagene). Names were converted to human gene symbols, whatever the organism studied; row order is not kept.

Column: mmc1.pdf-3-Unnamed_0
Genes (32): ALB AMY1B AZU1 BPIFA2 BPIFB2 CA6 CST1 CST3 CST4 CTSG CYCS DEFA1 DMBT1 ECPAS H2AC4 HBA1 HBB KRT1 KRT10 KRT2 LPO LTF LYZ MB MPO PIGR PIP PRSS1 S100A9 SERPINC1 VIM ZG16B
